Paper: PMC10526498
Source: Rummagene, which extracts columns of genes from supplementary tables. Genes are given as human symbols even where the study used another organism, and not in the table's order.

Column: biomimetics-08-00428.nxml--No; biomimetics-08-00428.nxml--Function
Caption: its mean, best, worst, and standard deviation results; the test results are shown in **Table 5**  The calculated optimization value of each test function with different algorithmsF1bestworststdF2F3F4F5F6F7F8F9F10F11
Genes (9): ATP5PF, F10, F11, F2, F3, F5, F7, F8, F9
